Paper: PMC10907225
Gene lists read by software from the paper's tables and supplementary files (Rummagene). Names were converted to human gene symbols, whatever the organism studied; row order is not kept.

Column: main.nxml-Table_1-Receptor_ligand
Genes (6): CD84, GP5, GP6, P2RY1, P2RY12, VWF
